Paper: PMC12829282
Gene lists read by software from the paper's tables and supplementary files (Rummagene). Names were converted to human gene symbols, whatever the organism studied; row order is not kept.

Column: 40359_2025_Article_3843.nxml-Table_3-Trails; 40359_2025_Article_3843.nxml-Table_8-Path
Genes (7): ATP5PF, F2, F3, F5, F7, F8, F9
